Paper: PMC11009229
Source: Rummagene, which extracts columns of genes from supplementary tables. Genes are given as human symbols even where the study used another organism, and not in the table's order.

Column: 41467_2024_47454_MOESM1_ESM.pdf-5-Unnamed_2
Genes (14): ACTB, B2M, BTG1, CD55, FTH1, FTL, IFITM2, NAMPT, S100A11, S100A12, S100A6, S100A8, S100A9, TMSB4X

Column: 41467_2024_47454_MOESM4_ESM.xls-Markers_Defining_Cell_Types-Marker_Genes
Genes (32): ACTA2, ADGRF5, C1QA, C1QB, C1QC, CD14, CD3E, CD68, COL1A1, CSF1R, CSF3R, CUBN, CXCL2, FCER1G, FCGR3B, FCN1, GZMB, IFITM2, LRP2, LYZ, MARCO, NKG7, PDGFRB, PECAM1, S100A8, SLC12A1, SLC14A2, SLC26A7, SLC34A1, SLC4A1, UMOD, VWF

Column: 41467_2024_47454_MOESM5_ESM.xlsx-genelist_m1-Genes
Genes (239): AARS1, AATF, ADAR, ADM2, AHCYL1, AIM2, ALPK1, ANKRD22, ANO6, APOBEC3A, APOL2, APOL3, APOL6, ASNS, AXIN1, BATF2, BCL2L13, BNIP2, BTN3A1, BTN3A2, BTN3A3, CALHM6, CAMP, CARS1, CBX1, CCL8, CD300C, CEBPG, CEMIP2, CERK, CFB, CLCNKA, CLDN7, CMPK2, CNKSR3, COL22A1, COMMD7, CPNE6, CPNE8, CRABP2, CSF1, CXCL10, CXCL11, CXCL9, DAG1, DCAF6, DDX60, DEGS1, DHX58, DKK2, DNAJA1, DNAJB1, DTX3L, DYNLT1, DYSF, EBAG9, EHD4, EIF2AK2, ELF4, EPSTI1, ETV7, FBXO33, FBXW11, GALNT11, GBP1, GBP2, GBP4, GBP5, GCNT2, GLTP, GM2A, GMPR, GNG2, GPR183, H3-3A, HAPLN3, HDAC1, HEBP2, HELZ2, HERC5, HERC6, HFE, HLA-A, HLA-B, HLA-C, HLA-E, HLA-F, HLA-G, HSPA1A, HSPA1B, IFI27, IFI35, IFI44, IFI6, IFIH1, IFIT1, IFIT2, IFIT3, IFIT5, IFITM1, IFITM2, IFITM3, IL27, IL37, IRF7, IRF9, ISG15, ITGA5, ITGAE, ITGAL, JAK2, JMJD1C, KCNJ2, LAP3, LARP1, LGALS3BP, LRRCC1, LY6E, MAFA, MAP3K8, MDK, MFAP1, MIA3, MID1, MIDN, MOV10, MR1, MTHFD2, MX1, MX2, NCOA7, NFIX, NGRN, NLRC5, NMI, NT5C3A, NUP50, OAS1, OAS2, OAS3, OASL, OAT, ORC3, OSCAR, PARP12, PARP14, PARP9, PAXIP1, PGM1, PHF11, PHGDH, PLAAT4, PLEKHA7, PML, PPME1, PRPF3, PSAT1, PSMB10, PSMB8, PSMB9, RAB8A, RASSF2, RBCK1, RHBDD1, RIGI, RNF213, RNMT, RNPS1, RPL10L, RSAD2, RTL8A, RTP4, SAMD9, SAMD9L, SATB1, SCO2, SELENOT, SERPINE1, SERPING1, SERPINH1, SERPINI1, SH3PXD2A, SIGLEC1, SLAMF7, SLC15A4, SLC1A5, SLC25A44, SLC28A3, SLC30A3, SLC44A2, SLC6A12, SLCO4A1, SORL1, SP100, SP110, SP140, SPTAN1, SRF, SRRT, STAT1, STAT2, SUGP2, TAP1, TAP2, TARS1, TIFA, TM9SF2, TM9SF3, TMEM140, TNFSF10, TNFSF13B, TNFSF14, TOR1B, TRAFD1, TRANK1, TRIB3, TRIM21, TRIM22, TRIM26, TRIM5, TSPAN9, TUT1, TXNDC12, UBD, UBE2E3, UBE2L6, UBE4B, USP9X, VAMP5, VPS36, VWA8, WARS1, WDFY1, XAF1, YARS1, ZDHHC8, ZNF511, ZNF598, ZNF668

Column: 41467_2024_47454_MOESM5_ESM.xlsx-genelist_m2-Genes
Genes (542): A2M, ABCB9, ABHD10, ACADM, ACOT7, ACP3, ADAM15, ADAM28, ADPRS, AFG2B, AFG3L2, AGA, AGFG1, AGO1, AGPAT4, AKAP1, AKR7A3, ALDH5A1, ALOX15, ALOX5AP, ANKMY2, ANKRD12, ANO10, ANXA4, AP3M2, APBB3, APEX1, APOOL, ARAP1, ARHGAP10, ARHGAP23, ARHGAP32, ARPC2, ARV1, ATG7, ATP5F1A, ATP5F1B, ATP5PB, ATXN1, AUH, B3GNT2, BAP1, BATF3, BCAR3, BCAT2, BCL3, BLOC1S5, BRMS1, C3AR1, C5AR1, CABIN1, CALHM1, CANT1, CARD16, CARD9, CBR1, CBR3, CBR4, CBX3, CCDC51, CCDC6, CCL17, CCL26, CCNH, CD14, CD1A, CD1B, CD1C, CD1E, CD300LF, CDH2, CDKN2D, CDR2, CDV3, CES2, CH25H, CHCHD2, CHD1L, CHD9, CHI3L2, CHKB, CHPF2, CIAO2A, CISD1, CKS2, CLCN6, CLEC2D, CLEC4F, CLIC2, CLIC5, CLK2, CMTM8, CNOT10, COG5, COMTD1, COQ3, COQ5, COX10, COX5A, COX7B, COXFA4, CPT2, CREB5, CREG1, CRH, CRIP1, CRK, CRTC2, CS, CTBS, CTNNAL1, CTNNB1, CXCL2, CYBB, CYC1, CYTH3, DAAM1, DAGLA, DAP, DBR1, DBT, DDR1, DDRGK1, DDX47, DECR1, DEDD2, DEF8, DEK, DENND1A, DENND3, DFFB, DHRS11, DHX16, DIAPH1, DICER1, DLL1, DLST, DMXL2, DNAJC14, DNPEP, DOCK1, DPH5, DPY19L4, DPYSL2, DRAM1, DTNA, DUSP1, DUSP26, DUSP6, DYRK2, DYRK4, ECI1, ECI2, EGLN3, EGR3, ELP3, EPB41L3, ERAL1, ERMAP, ERRFI1, ESPNL, ETFRF1, ETS2, EVL, EXOC2, EXOSC1, EXOSC6, EXTL2, FAF1, FAH, FAM120A, FAM156A, FAM162A, FANCG, FASTK, FASTKD1, FBXO4, FH, FKRP, FLOT1, FOS, FOXD2, FOXQ1, FZD1, GALM, GALNT12, GALNT18, GFOD1, GGCT, GK2, GLRX2, GLS, GMIP, GNA15, GOLGA8B, GPD1L, GPN1, GPR65, GPT, GRINA, GRSF1, GSE1, GTF2H1, GTF3C3, HACD3, HARS2, HEATR6, HEG1, HEMK1, HES6, HIBADH, HIRIP3, HMGB3, HOMER2, HPS1, HPS5, HPSE, HSP90AA1, IER3, IFNA8, IFNAR2, IFT74, IL10RB, IL17RB, IL1R1, IL1R2, IL1RAP, IL27RA, IMPDH2, INTS3, INVS, IRF4, IRS2, ISCA2, ISYNA1, ITGB2, ITK, ITPRIPL1, JADE1, KATNIP, KCNK13, KHSRP, KIAA0513, KIAA0586, KIAA1671, KIFC2, KL, KLHL35, KTN1, LAT2, LEPROT, LGALS2, LIAS, LIG4, LPCAT2, LRCH3, LRRC58, LYN, LYPLAL1, LYZ, MACF1, MAD2L2, MAFG, MAOA, MAP1A, MAP1LC3C, MAPK9, MAPKAPK5, MC1R, MCTS1, MDH1, MDH2, MED22, MEGF9, METAP1, METAP2, MIEF1, MIF, MLKL, MMP12, MOB3B, MOB3C, MPC1, MRM3, MRPL1, MRPL15, MRPL18, MRPL30, MRPL37, MRPL45, MRPS18B, MRPS22, MRPS25, MRPS30, MRS2, MS4A14, MSH6, MTFMT, MTIF2, MTMR3, MTX2, MTX3, MYL12A, MYO9B, MYOM2, NAA50, NAALADL1, NAGPA, NAP1L1, NBPF3, NDRG2, NDUFA10, NDUFA9, NDUFAB1, NDUFB5, NDUFS4, NECTIN2, NIF3L1, NIPSNAP1, NIPSNAP2, NLRP12, NMD3, NNT, NOCT, NPEPPS, NPLOC4, NQO2, NRIP1, NSMCE1, NTHL1, NUDT16L1, NUP42, OSGEPL1, P3H2, PALB2, PALLD, PAPSS2, PARM1, PCBD1, PCCB, PCDHGB6, PCTP, PDCD6IP, PDE4DIP, PDXP, PELP1, PER2, PGD, PGS1, PHF2, PIEZO1, PILRA, PIM2, PITPNA, PITRM1, PLA2G4A, PLD2, PLEKHG2, PLSCR1, PLXNC1, PNKD, POGK, POLA2, POR, PPCS, PPIL3, PPP1R14A, PPP1R16A, PPP1R3B, PPP6R3, PRKD2, PTK2, R3HDM1, RAB33A, RAB38, RAB40B, RAB7A, RABAC1, RABEPK, RAC1, RAMP1, RAP1GAP, RASA2, RASAL1, RASL10A, RASSF7, RBPMS2, REEP5, RER1, RFC1, RFXAP, RHBDF2, RHBDL3, RHOBTB3, RIC8A, RNF138, RPA3, RPL14, RPL26, RPL28, RPS4Y2, RRP1B, RRP8, RTKN, RUFY4, RUNX1, RYR1, S100A8, S100A9, SAAL1, SACS, SAP30BP, SARS2, SASH1, SCN3A, SDAD1, SDHB, SDHD, SEC22B, SELENOO, SEMA4B, SERBP1, SERPINB2, SERPINB7, SERPINB8, SESTD1, SET, SETD3, SETMAR, SFXN4, SH3PXD2B, SHPK, SLC11A2, SLC27A3, SLC2A5, SLC30A9, SLC31A1, SLC37A3, SLC38A6, SLC43A2, SLC7A7, SLC9A8, SLCO3A1, SLFN11, SMPDL3A, SNW1, SNX8, SOCS1, SOCS3, SOX8, SPN, SPOCK2, SRBD1, SRSF8, SSH1, STAMBP, STARD7, STAT6, STK32B, SUCLG2, SUCNR1, SULF2, SYNJ2, SYT17, TAB2, TACSTD2, TADA1, TAPT1, TARP, TAX1BP3, TBCA, TBX3, TCERG1, TFE3, THAP12, THBS1, THOC7, TIAM1, TIGD5, TINF2, TLN2, TLR1, TLR6, TMEM120A, TMEM126B, TMEM183A, TMEM185A, TMEM203, TMEM51, TMEM86B, TMX4, TNC, TNFRSF8, TNIK, TNPO2, TOR1AIP1, TOR3A, TP53BP1, TP53INP2, TPRA1, TRIB2, TRIM3, TRIM36, TRMT10C, TSLIG1, TTC14, TTC9C, TUT4, UBL3, UBL4A, UBR7, UFSP2, UPF1, UQCC1, UQCRB, UQCRC2, UQCRFS1, UQCRHL, UROD, UST, VCL, VMO1, VNN1, VNN2, VPS8, WASHC2A, WDR33, WDR47, WNT5A, WNT5B, ZBTB40, ZHX2, ZNF142, ZNF197, ZNF296, ZNF317, ZNF32, ZNF484, ZNF597, ZNF684, ZNF93, ZSWIM8

Column: 41467_2024_47454_MOESM7_ESM.xlsx-Figure_S4-Figure_S4a; 41467_2024_47454_MOESM7_ESM.xlsx-Figure_S4-Figure_S4b
Genes (17): ACTB, B2M, BTG1, CD55, FTH1, FTL, H3-3A, H3-3B, IFITM2, NAMPT, S100A11, S100A12, S100A6, S100A8, S100A9, SRGN, TMSB4X
